Paper: PMC11720909
Gene lists read by software from the paper's tables and supplementary files (Rummagene). Names were converted to human gene symbols, whatever the organism studied; row order is not kept.

Column: 13018_2025_Article_5456.nxml-Table_2-Primer_sequences
Genes (5): GAPDH LCP1 PNP UBE2V1 ZFP36

Column: 13018_2025_5456_MOESM2_ESM.xlsx-Sheet1-Gene_Symbol
Genes (826): IMP4 DCPS WDR75 HNRNPK CYSTM1 PDIA6 EHD1 ANPEP NDST2 PGM2 FAM209A KRT9 EXOSC10 NOP58 MYC ROBO4 MDH2 THBS1 WDR3 ARFGEF2 UTP18 ACTG1 LAMP1 MXRA8 GNAI2 FAM3B GCA PHB1 AKT1 H4C8 CARHSP1 SERBP1 MEP1A JCHAIN CRISPLD1 GSN SFT2D2 IDH1 SNCA CTDSPL TMEM52B DIS3L CFL1 TLN1 VIM LTF TBC1D21 RACK1 HDHD2 ST13 NRDE2 ZC3HAV1 PDZK1IP1 PGAM1 CLRN3 RAB5B UTP3 RAP1B GARS1 TPRG1L H4C6 TSPAN1 H4C14 EXOSC5 HGS CKB VAT1 TIMD4 RPL10A APOE H4C5 RPL26 LGALS3 ACY3 TUBB2A GPRC5B ATP6V0D1 DSP CLIC4 EIF4A1 AQP2 ZCCHC7 RUVBL1 ITLN1 WDR46 S100A16 RPL23A ACLY RPS4X SORD RPSA PLBD2 FN1 TMEM256 RIDA SNU13 GNAQ RAB5A NOL6 MME LGALS9 GSTO1 RPLP0 RAB21 PGD BST2 CD82 SLC44A2 ALDOC NXPE4 CLU NPEPPS S100A4 EIF6 RPL37A SAA4 EIF3I CAPN1 PARK7 PCNA RPS15A HSPA1B GNB2 ACTN1 RPS3 TMC5 UTP20 CHMP1B PLEC RNH1 CAMP ITGA4 ATIC RPS28 SCARB1 AHSG TOLLIP EPCAM ARF1 C1D PODXL HLA-DRB1 MYOC CUBN PSMA3 RRAS GPRC5A ANXA7 EZR ALDH1A1 AHCY MARCKS PM20D1 SRC FAM151A AATF GAPDH IGF1R ABCB1 VPS4B CHMP4A ADAM17 ANXA4 RAB35 SERPINB3 SMPDL3B F2 AMBP CXCR4 CORO1A TSPAN6 PSMA2 PKD1 PROM2 NAMPT CD55 ATP13A2 ARPC5 BRK1 ACTBL2 RPL35A MYO5C IL1B MYO1C TGFBR3 HSPD1 ACTA1 CAV1 PKD2 ARPC4 TNF HBA2 CSTB MYO1D NSUN2 FCF1 TLR4 AKR1A1 CD14 PGLYRP1 S100A8 HEATR1 UBA1 ARHGAP1 BRAF PRNP NT5E CEACAM5 FSAF1 PTER ANXA5 CPNE9 RPL4 TXN RHOA PSMA1 WDR74 EXOSC3 WARS1 EIF2S3 LAMC1 EXOSC7 FOXO1 CTNNB1 EPB41L2 CCT6A ZCCHC8 NME1 PSMA4 HSPG2 MAN2A1 ACSL4 YWHAE MPHOSPH10 SYPL1 ACTR3C PGLS H4C16 GDI2 PLXNB2 RPS14 PALS2 GANAB SLC5A9 NCBP1 ATP6V1B2 TSG101 ATP1B1 PSMA5 EEF2 HBA1 H2AC19 PSMB2 DHX37 PABPC1L2B BSG BIRC5 PPIB TUG1 SHMT2 ICAM1 DIS3 LAMP2 SRI POTEJ RPS25 RPS8 BLVRA RBM7 ELAVL1 HSPA5 CALML3 GPRC5C TMC4 LDHA GOLGA7 SPON2 EML5 CCT5 SCPEP1 YWHAH FABP5 H4C4 ACY1 PKM LCK RPS2 HNRNPH1 HPX UTP6 H4C2 VPS28 RPL24 RHEB CD34 CYFIP2 RPS3A TUBB3 C11orf52 RPS6 ZC3H14 TALDO1 TOM1 RHOBTB3 CDH1 APP RAN SIRT1 TEKTL1 SDC1 DCAF13 VDAC1 ISLR PNO1 JAK3 NOP56 COL18A1 FTH1 HDGF CD44 C1QTNF3 RPL30 PRDX2 GNG4 GNG7 ARPC3 PPIAL4C HPSE PSMB6 RBMX MIF AGRN TPI1 STOM ACTB ZNF486 ZNF114 CYB5R1 B4GALT1 CHMP2A VPS37D NIP7 STEAP3 RPL12 RRP7A LRRC57 HSP90AB1 RRP9 CAP1 SERPINA5 CRYAB PHGDH TUBB FLNA SKIC8 GIPC2 VTN LGALS3BP GPI IST1 HSPA8 SLC3A2 WDR43 DPEP1 GPM6A CYRIB LMAN2 CCT3 SDC4 CANX ARL15 RPL31 CCT2 SDCBP DNTTIP2 EGF FASLG ZNHIT6 ASAH2 FBL ACTN4 MAN1C1 COL6A1 RNPEP CD274 RAB11B CD2AP CBR1 VCL NOL7 THSD4 LRRC15 SOD1 POTEI MYH13 PRXL2B FASN LDHB MELTF SERPINF1 PDCD10 PFKL RAB14 SLC2A1 H4C11 UTP15 PRKAR2A RPS19 GOT2 KRR1 RHBDD1 EIF3H XRN1 WNT5A VAMP8 B3GNT8 SLC12A3 SLC12A9 NAGLU RPLP2 CCT8 S100A9 COTL1 CAPZA2 VTA1 CCN2 RPS13 H4C12 IQGAP1 DPP4 HSPA4 PLAA NCKAP1 YWHAG RAB8A RPS23 DSC2 SAT2 VPS4A H4C3 POTEF ANXA1 AGO2 EXOSC8 S100A11 ACTR3 TNFRSF1A CAB39 RAC1 HLA-DRA KRAS EPCIP TMT1A ALDOA DHX36 ANXA6 PLG CIB1 TKT ANXA11 CA4 F11R TTC38 FLOT1 ARRDC1 NPNT RPS19BP1 VCAM1 RPS20 MET RAB27A CRYZ ENO2 STXBP2 MAN2B2 PNP GRHPR RPS18 ENO1 SERPINB9 C1RL EGFR HSPB1 IGSF8 ACE FCGBP CD101 KRT13 SPATA31H1 COBLL1 ITGB1 TNFSF10 ENPP4 RPL27 RAB9A SERPINA1 CNDP2 SH3BGRL POTEE OMD TMPRSS2 YBX1 SLAMF1 THY1 PLD2 NCSTN MMP14 DDX3X NME2 SCRN2 RAB11A H4C13 NEDD4 PDCD4 HSPA1A CTSC DIMT1 KRT1 ARF3 RPS16 MMP9 ARF6 TENT4B RAB10 BASP1 NAT10 SKIC2 ANO6 BMS1 PSMB3 HSPA12A UEVLD RPL5 CP GNA13 NPC1 GATD1 BAG6 RAB2A TUBB8B NUTF2 PGK1 GLIPR2 ESD NDST1 RHOG RPL14 TCP1 DYNC1H1 HNRNPA1 PTEN LAMA5 SNX18 GPC1 PKHD1 APRT TAGLN2 CCT4 AKR1B1 LCN2 RDX KLRK1 RPL23 CDC42 CHMP4C NFKB1 LYZ NDFIP1 PPIAL4A VEGFA CHMP5 ABCB6 CHMP6 EZH2 CILP2 PAICS PDCD6 APOA2 SFN PLD3 TF UBE2V1 SLC6A13 ENDOD1 MFGE8 H3C14 EXOSC9 LDHAL6A CD248 ATP6V1B1 H3C6 GK2 LCP1 STXBP4 ALYREF LSR EXPH5 FTL DBI ALB FAM168B UGP2 DDTL ATP1A1 PABPC1L2A HIF1A ZFP36 CYSRT1 HNRNPA2B1 RAB27B PPIA MSN RAB5C DNHD1 C5orf46 MTNAP1 SERINC2 TUBB4B ATP5F1B RPL22 HLA-A AQP1 HMGB1 YWHAQ IFNG CAPG PARN PEF1 CD86 CAND1 MVP GNG12 PRSS8 CST3 HINT1 PGAP6 UBL3 STAM ABHD14B H4C1 NGDN NHERF1 MYOF ATP6V1A EXOSC4 DIS3L2 LAP3 PFN1 LY75 KHSRP A2M LRRN4 IL6 CD9 SNF8 SMPD3 GSTP1 HP SKIC3 PCBP1 BROX ACTR2 ITM2B MPHOSPH6 TBC1D10A KRT10 RALA H2BC18 PEBP1 GOT1 CD59 ITFG1 RPL11 RAB7A RCL1 H2AC12 ITCH FLOT2 H3C1 RAB22A MPO LRG1 DNAJA1 HNRNPM RAB19 EIF2S1 MAPK3 NUCLEOLIN PDCD1 IMP3 ANXA2 PFN2 MTREX GRN PRR27 SNAP23 PRDX1 RPS5 USP36 CD81 ADGRE5 HSP90B1 METRNL GGT1 HSPA9 APOA1 CNP ITGAV GNA11 EXOSC2 PSAT1 BEND7 MYH9 RPS17 GPR155 H2BC6 PRDX6 RPE B2M TFRC RPS7 TGFB1 RPS9 ZFC3H1 ZG16B PIP TUBA4A SERPINA4 CHMP3 EHD4 EPS8 S100A14 MAPK1 RPS27A UTP11 MYL6 CPNE3 EXOSC6 GLOD4 HBS1L GSTM2 C19orf18 PABPN1 SETX PSMA7 GRB2 KPNB1 MAPT PRDX5 GNB1 KPRP TENT4A RPS11 DAAM2 LRRK2 RHOF CLIC1 TMEM38A H4C9 NVL HLA-B CXCL12 RP2 PIGR OLA1 OLFM4 RRAS2 ADAM10 ATP5F1A ANGPTL6 NEU1 TBL3 GNAS FAH CHMP4B ARPC5L UBE2N EIF3B PNPT1 H2AC18 VMO1 NEDD4L TUBB6 DICER1 VCP NRAS HSP90AA1 EEF1G H4C15 ATP9A GNG5 MUC1 SBSN ITGB3 YWHAZ WDR36 EPS8L2 TP53 EXOSC1 EEF1A1 ARPC2 ARHGDIB CD63 ARHGDIA PSMB1 PSMA8 CAPZA1 CPN2 PDCD6IP SLIT2 TMEM109 SMR3B ATP6AP2 PABPC1 VASN CAPZB RPS26 EMG1 RAC2 STAT3 C3 MTHFD1 PRKRIP1 SLC12A1 CLTC PROM1
